Paper: PMC10096029
Gene lists read by software from the paper's tables and supplementary files (Rummagene). Names were converted to human gene symbols, whatever the organism studied; row order is not kept.

Column: fendo-14-1155011.nxml--Gene
Caption: findings available from the literature on uEVs mRNAs in endocrine hypertension is reported in **Table 1**  Summary of the reports on uEVs mRNAs in endocrine hypertensionHSD11B2SCNN1ASCNN1GSGK1SLC12A3↑ APA after adrenalectomy↓ Hypertensive patients after sodium loadingTSC22D3
Genes (6): SLC12A3 SCNN1G TSC22D3 SCNN1A SGK1 HSD11B2
